Paper: PMC9244332
Gene lists read by software from the paper's tables and supplementary files (Rummagene). Names were converted to human gene symbols, whatever the organism studied; row order is not kept.

Column: 42001_2022_Article_172.nxml--Industry
Caption: highest centralities are in Tables: 15, 16, 17, 18, 19, 20, 21, 22, 23, **24**  Average absolute betweenness centrality (\documentclass[12pt]{minimal} \usepackage{amsmath} \usepackage{wasysym} \usepackage{amsfonts} \usepackage{amssymb} \usepackage{amsbsy} \usepackage{mathrsfs} \usepackage{upgreek} \setlength{\oddsidemargin}{-69pt} \begin{document}$$C_B^{abs}$$\end{document}CBabs), 2016–2020INSBNKCHMFBNBVGAIRREATEXELCFRPTRT
Genes (6): INS CHM CCL19 TERT PHB2 FBN1
